Paper: PMC12566611
Source: Rummagene, which extracts columns of genes from supplementary tables. Genes are given as human symbols even where the study used another organism, and not in the table's order.

Column: pharmaceuticals-18-01547.nxml-Table_1-Gene
Genes (7): CXCR2, GAPDH, GLIPR1, BACH2, CHEK1, AKT1, JUN
